Paper: PMC6008857
Source: Rummagene, which extracts columns of genes from supplementary tables. Genes are given as human symbols even where the study used another organism, and not in the table's order.

Column: f1000research-7-15195.nxml--Symbol
Caption: neurological disorders, have well-documented normal and pathogenic allele size ranges and are summarized in **Table 1**  Detailed short tandem repeat loci information for neurological disordersHTTARATXN1ATXN2ATXN3CACNA1AATXN7TBPDRPLA/ ATN1JPH3FMR1FMR2DMPKFXNZNF9/CNBPC9orf72NOP56ATXN10CSTBPPP2R2BATXN8OS/ ATXN8BEAN1/TK2DAB1SAMD12TCF4PABPN1ARX
Genes (25): AFF2, AR, ARX, ATN1, ATXN1, ATXN10, ATXN3, ATXN7, C9orf72, CACNA1A, CNBP, CSTB, DAB1, DMPK, FMR1, FXN, HTT, JPH3, NOP56, PABPN1, PPP2R2B, SAMD12, TBP, TCF4, TWNK
